Paper: PMC6823178
Source: Rummagene, which extracts columns of genes from supplementary tables. Genes are given as human symbols even where the study used another organism, and not in the table's order.

Column: fendo-10-00745.nxml--Unnamed_0
Caption: chemotherapeutic agents, high efflux capacity, and propagation of tumor tissue following xenotransplantation (Tables 1, **2**)  Stem cell markers expressed in TSCs spheres isolated from human pituitary tumorsCD133CD15CD90CXCR4DLL1JAG2KLF4MSINANOGNestinNOTCH1NOTCH4OCT4SOX2
Genes (12): CXCR4 DLL1 FUT4 JAG2 KLF4 NANOG NOTCH1 NOTCH4 POU5F1 PROM1 SOX2 THY1
